Source: Rummagene, which extracts columns of genes from supplementary tables. Genes are given as human symbols even where the study used another organism, and not in the table's order.

Genes (7): PRB3 C6orf47 BAG6 WHR1 GPANK1 CLIC1 MSH5
Column: 1751-0759-8-14.nxml--Grade_level
Caption: The participants were children aged 3 to **1**  The number of participantsG1G2G3G4G5G6G7G8G9G10G11G12

Paper: PMC4109780
